Paper: PMC5144978 (part 1 of 2)
Source: Rummagene, which extracts columns of genes from supplementary tables. Genes are given as human symbols even where the study used another organism, and not in the table's order.

Column: supp_g3.116.033514_TableS5.xlsx-Sup_Table_S5-Supplementary_Table_S5_K_means_cluster_specific_overlapping_significantly_over-_and_underexpressed_genes_TCGA_Mayo_Yoshihara_Tothill_Overlap
Caption: Supplemental Material
Genes (669): IL1B, GPR183, MGAT1, LAIR2, ATP8B4, CTSB, RAP1A, ARHGEF6, PDE1A, MYO1E, MARCO, AXL, ALOX5, KLRB1, ADGRL4, ABCA1, RGS4, RCAN1, NIBAN1, CD248, GREM1, HTR2B, EVI2B, BIN2, TPM2, NT5E, C5AR1, IFNGR1, OSTF1, CXCL9, AMPD3, GALNT10, VDR, TLR8, SEC24D, CCR5, PTGER3, BNC1, SGPP1, CCL8, SPON2, CTSA, FKBP15, ARL6IP5, TNFAIP6, PLCG2, PDLIM2, NTM, EDEM1, HK3, CLIC4, AIM2, CYTH1, LSP1, TNFRSF1B, POSTN, PROCR, HOPX, TREM1, ITGAX, C1QTNF1, SELL, HMOX1, HLA-E, HBEGF, SLAMF7, MYOF, PRF1, NNMT, C1QTNF3, P2RY14, NFATC1, NCOR2, IL2RG, FGL2, HEXB, MYH9, RGS19, LY96, TNC, CD3G, VCAM1, CD33, CD180, PDGFD, CCRL2, LOXL1, ITGA4, PDLIM5, APOL3, SUSD6, MMP9, ASAH1, SKAP2, STX12, LIMA1, GUCY1A1, ABCC3, STK10, IL2RA, CD99, RNASE2, TRPV2, NALF1, CCL11, ITM2A, GRP, ECM1, FCN1, IL10, CLEC1A, C1QB, ATP2A3, SVEP1, NAGA, AP1S2, FN1, C1orf54, SLC31A2, ADORA3, ENTPD1, GIMAP5, SLAMF8, MS4A4A, PLIN3, BASP1, LILRA2, MAP3K5, SLC46A3, HLX, CEMIP2, CCL18, TMEM176B, PLIN1, GLIPR1, GADD45B, TRAF3IP3, DNAJC1, IL16, GZMA, SMPD1, IL7R, SLC2A3, CD93, COL11A1, EVI2A, TPM1, CALB2, CORO1A, LYZ, LMOD1, SERPING1, NTAN1, TNFSF12, COL16A1, ACKR4, ARSB, APOL6, TENT5A, STOM, MYO5A, CD1D, TNFSF4, SH3GLB1, FASLG, RCN3, IL21R, COL6A2, COL4A1, SLA, CAVIN1, IRF8, RAB32, PTPN7, G0S2, FMNL1, DCN, GYPC, RAB31, ARHGAP15, CAVIN3, BHLHE40, FKBP11, C1QA, FLVCR2, ZCCHC24, PRDM1, CTSL, SELP, SLCO2B1, CCN1, APOBR, DNAJB9, HAMP, KYNU, P2RY13, GAL3ST4, NCKAP1L, ZFHX4, CCN2, COTL1, DUSP3, LY86, LCP1, APOL2, CLEC7A, CD3D, TPST2, SPHK1, SRGN, TRAT1, CYB5R4, FILIP1L, STAT4, SIT1, PCOLCE, COX7A1, UBASH3A, ADCY7, CCDC102B, CPA3, GAS1, HHEX, ADRB2, PMP22, VAV1, JCHAIN, CFH, GPR171, CD69, HEPH, SIRPA, MNDA, RAC2, CH25H, IKZF1, OLFML2B, SIGLEC9, PLA2G4C, PYCARD, ANGPTL2, LIPA, LILRB2, ARHGDIB, MS4A6A, MMP2, RSU1, LOXL2, DENND3, PPP3CC, GJA1, MMP13, INHBA, NKG7, MAFB, NEDD4, TIMP3, RAP2B, BMAL1, HLA-DPA1, CXCR6, CD52, IL10RA, HLA-F, EMILIN1, XYLT1, ZEB1, THBD, HTRA1, OTULINL, ADAM8, CST7, NID2, TGFB1I1, ADIPOQ, SULF1, TASL, FAS, TLR2, CNN3, CRLF3, FYB1, PLXND1, TMEM140, DPYSL3, OMD, FAM114A1, MBNL1, FGF1, KCNAB2, CD247, ICOS, KLF9, ASPN, LXN, PDE4B, LILRB1, ACTB, NCF4, HLA-A, GRN, SRPX, ISLR, SCG2, KCNE4, CYBB, PIP4K2A, TM6SF1, RASGRP3, CD14, SIGLEC1, PTPRCAP, BATF, CD53, LAX1, CNN2, IGFLR1, HLA-DRA, FCER1G, SP140, MYLK, CD302, RGS16, RARRES2, PLPP1, ITGA1, TAOK3, SLC15A3, ELK3, LST1, ADGRF5, C3AR1, TNFAIP3, NPL, OLR1, GPR18, MGAT4A, DIPK1A, HSD17B6, CLEC5A, TREM2, CD36, LHFPL6, TNFRSF17, CCL4, FBN1, SIRPG, ANXA5, COL8A2, MAF, RNASE6, ANXA2, EMCN, CCL2, LCP2, CD84, TLR1, PTK2B, KLF6, SMCO4, OSTM1, CD96, NAAA, C1S, TDO2, RASSF2, GGT5, PLAUR, MILR1, CAPZB, FCGR2A, GPR137B, EPYC, HLA-C, NUAK1, ZMAT3, EFEMP1, ADGRE2, LPAR6, MFSD1, CSF1R, LAT2, ATP6V1B2, LRRC15, GEM, FPR3, AOAH, GMFG, SNX10, VNN2, PPEF1, PTPRE, SASH3, PLVAP, EAF2, MSN, SH2B3, FLT3LG, SLC12A8, MARCKS, CD2, DPYD, ADH1B, PTGIS, NRP1, SPI1, SORBS1, TFEC, CLEC4A, ATP10D, EBI3, EOGT, TXNDC15, STAP1, RAMP3, SLC7A7, PTPRC, SERPINB9, GPR65, ETV1, SERPINF1, B2M, SEC23A, JAK2, IFNG, CYLD, DSE, RHOH, APOC1, PLAU, PTAFR, FOLR2, PLS3, COL5A1, TRAF1, ITGB2, COMP, ZEB2, FLI1, CYTH4, CD48, GBP1, BGN, CCR7, LCK, COL8A1, PLXNC1, CCL21, STK17A, CD83, CSF2RA, RGS1, CD58, SLC11A1, STAB1, ACTA2, HLA-B, CILP, COL3A1, GZMB, IRAG2, LGMN, GIMAP4, MAN1A1, TIMP2, CTSK, PLN, CD8A, IL18, ACTG2, FPR1, COL5A3, MZB1, VSIG4, TGFB1, DOCK2, AEBP1, ITGAV, COPZ2, AQP1, NR3C1, WIPI1, ITGAL, ADAM19, COLEC12, APLNR, CD163, CFD, C3, ATP10A, DYNLT3, SPSB1, PIK3CD, IER3, CD3E, HLA-DOA, MEF2C, CTSH, EHD2, COL5A2, CCR2, SRPX2, IGSF6, CDH11, RARRES1, CTSO, FAP, NID1, MOXD1, SAMSN1, P4HA2, TGFBI, LAG3, ANOS1, MSR1, CLEC2B, ITK, TMEM204, LPXN, SBNO2, LAIR1, APOE, KDELR3, GZMK, CTSC, SGK1, NAGK, SPARCL1, IL2RB, VAMP5, MAN2A1, SH2D1A, DUSP1, S100A10, CYTIP, FMO2, ZAP70, CXCL13, CSTA, RGCC, TWIST1, RPS27L, CORIN, SDS, GIMAP6, AIF1, ALOX5AP, CCSER2, MRC1, EPB41L3, PTGER4, RFTN1, MICAL1, DOK2, EDNRA, A2M, TYROBP, PLK2, PBX3, PDPN, RUNX1, CMKLR1, TOM1, SH3BGRL3, TPP1, MPP1, ANTXR1, GM2A, CSGALNACT2, RGS2, TLR4, DRAM1, FLT1, ADAMDEC1, CYP1B1, IL18RAP, HAS2, TRANK1, IGFBP4, GZMH, GNLY, GLRX, KIAA0930, AOC3, TGFBR2, ADAP2, CHN1, CXCL14, GNA15, PMEPA1, OLFML1, GFPT2, PTPN22, CDR2, SPARC, MYO1F, COL10A1, NRP2, THBS1, CHST15, CALD1, RIN3, LDLRAD4, LILRB4, PSAP, SEMA3C, CCL5, NFKB1, AKIP1, F13A1, PALLD, NINJ2, IL4R, IL7, PLEK, DOCK4, INPP5D, FXYD5, NCF2, TRIM22, CCL19, SUN2, BTK, CTSW, HCK, CD72, C1R, TAGLN, LGALS1, CYRIA, LAPTM5, KLRD1, HNMT, MICAL2, HLA-DPB1, ITGA5, WIPF1, CD37, PDGFRB, VCAN, CALCOCO2, FCGR2B, NECAP2, STK17B, SERPINE1, SFRP4, GBP2, SELE, LTBP2, FGR, ITGBL1, PIEZO2, CRTAM, FABP4, EMP3, IL6, PLEKHO2, IFFO1, MAP7D1, PPIC, CD300A, GLT8D2, P2RY6, ZFP36, CLIC2, TMEM176A, PAPSS2, BCL2A1, MMP11

Column: supp_g3.116.033514_TableS5.xlsx-Sup_Table_S5-Unnamed_1
Caption: Supplemental Material
Genes (50): DNAH6, TSPAN6, FUZ, DNAI7, ZMYND10, SINHCAF, DNAI1, FKBP4, PEX5, PACRG, THNSL1, KDM4D, CCDC181, TFAP4, USP21, EDN3, ZNF239, TMEM231, ALKBH4, SSB, IFT54, DRC4, PTCH1, KLHDC8A, KIF5C, CPSF4, LETMD1, PPP1R9A, ACSM3, RMND5A, PAIP2B, SOX12, CBX8, LRRC23, ATP5MC2, ZC2HC1C, TEDC2, IFT38, PREPL, ACVR2B, WDR73, AGBL5, KLHL23, GLS2, CAPN9, TARS2, TOMM34, HOOK1, RNPS1, PPOX

Column: supp_g3.116.033514_TableS5.xlsx-Sup_Table_S5-Unnamed_2
Caption: Supplemental Material
Genes (46): HOOK1, AGBL5, TFAP4, IFT54, GLS2, PEX5, ACSM3, ATP5MC2, SINHCAF, DRC4, DNAI7, PRDX6, CCDC181, DNAI1, FBXO21, PPOX, SNRPA, PACRG, EDN3, PAIP2B, RNPS1, LRRC23, ING4, PTCH1, SSB, KLHDC8A, ACVR2B, ZC2HC1C, LETMD1, IFT38, TMEM231, KDM4D, FUZ, RMND5A, USP21, TSPAN6, ZNF239, THNSL1, KLHL23, CPSF4, FKBP4, TEDC2, ZMYND10, TARS2, WDR73, DNAH6

Column: supp_g3.116.033514_TableS5.xlsx-Sup_Table_S5-Unnamed_3
Caption: Supplemental Material
Genes (677): RAC2, LIPA, COL4A1, EPB41L3, NTM, CD33, LAG3, ACTB, COTL1, SIGLEC9, PIK3CD, FPR1, NAAA, CD163, GRN, DYNLT3, P2RY13, GM2A, PLAU, EBI3, IL10, INPP5D, IL2RA, SVEP1, SDS, APOL3, PTK2B, CD247, SERPINB9, CHST15, TASL, BATF, RGCC, SPARC, DNAJB9, OLFML2B, GLT8D2, CFD, CD1D, PALLD, COX7A1, GNA15, ABCA1, LGALS1, BGN, HLA-DRA, PTGER3, ITGA4, RGS2, CXCL9, ITGA5, C3AR1, GZMK, SAMSN1, CTSC, NT5E, CCRL2, LCP2, PTPN22, ARSB, ITGAL, WIPF1, TMEM176B, HSD17B6, CTSA, CD300A, LMOD1, SLC15A3, RHOH, C5AR1, GGT5, CORIN, F13A1, G0S2, SFXN3, HOPX, AEBP1, ASAH1, TPP1, CDR2, TNC, LPXN, GALNT10, CAPZB, SERPINE1, ALOX5, ATP8B4, CD180, ADGRE2, STAB1, ADGRL4, PLIN1, RASSF2, FYB1, UBASH3A, FLT1, PLIN3, SPARCL1, PDE1A, NPL, NCOR2, TPM1, DIPK1A, RTN1, TLR4, SIT1, CTSB, HTR2B, GRP, CD14, NFKB1, CTSL, COL3A1, KDELR3, CYB5R4, JOSD1, MSR1, NCKAP1L, HAMP, C1QA, MS4A4A, GLIPR1, FGF1, IER3, MAFB, OLR1, ISLR, MICAL1, GAL3ST4, MMP2, HLA-B, KYNU, CSGALNACT2, SULF1, MAP3K5, RGS19, PLEK, TNFRSF17, EMILIN1, GLRX, POSTN, ACKR4, NIBAN1, CD72, FABP4, ADAP2, IL6, IGFLR1, EDEM1, CORO1A, ITGAX, GJA1, FBN1, NFATC1, GYPC, CLEC2B, C1QTNF1, IL1B, GAS1, SRPX2, P2RY6, TENT5A, CYTIP, RAB32, EDNRA, HLA-DOA, ZEB1, LIMA1, CNN2, SCG2, ITM2A, SEMA3C, APOE, C1QTNF3, FCN1, RGS4, AMPD3, DENND3, LTBP2, GREM1, CTSW, ABCC3, CD36, APLNR, LXN, TGFB1, CLEC4A, GADD45B, CD84, APOBR, CD302, FCER1G, ARL6IP5, CRLF3, IL4R, TGFBI, KLF6, SH3GLB1, JAK2, TXNDC15, CD37, FOLR2, AIF1, ADRB2, TNFRSF1B, LILRB2, IL16, CD99, LAIR1, ADIPOQ, STAP1, CD3E, PIEZO2, ANOS1, IL2RG, FN1, NID1, MAF, BNC1, TIMP2, PLPP1, SASH3, CCR5, CMKLR1, LAIR2, COL6A2, SEC24D, SERPING1, CSF2RA, PDGFD, HBEGF, IFNG, PCOLCE, FXYD5, RGS16, NRP1, CCL2, TLR8, NID2, ZMAT3, BMAL1, FKBP11, MNDA, SPSB1, AP1S2, HLA-DPA1, STK17A, NCF4, TRAT1, TFEC, MILR1, S100A10, ACTG2, CXCL14, BIN2, GPR137B, COL8A1, STOM, HNMT, KCNAB2, RIN3, RFTN1, FKBP15, SELE, GMFG, SGK1, PTGIS, NCF2, RARRES1, PBX3, JCHAIN, SORBS1, SFRP4, C1R, GIMAP5, ICOS, CYTH1, IRAG2, SP140, NAGA, RAMP3, SLC7A7, SGPP1, DSE, ETV1, MRC1, FLT3LG, MAN1A1, SPON2, EMP3, PLN, STK10, BTK, CEMIP2, NKG7, TYROBP, SUN2, ACTA2, PDLIM5, EHD2, PPEF1, COL5A1, TNFSF4, PTPN7, WIPI1, DUSP3, EPYC, SLC31A2, MGAT1, CD48, CD3D, GIMAP4, CD69, KCNE4, VAV1, MYOF, TMEM204, FPR3, IFFO1, PPP3CC, HCK, PLXNC1, ANTXR1, VCAN, PMEPA1, OTULINL, PTPRC, FGR, ATP10D, VNN2, MSN, DRAM1, CCR7, HTRA1, CCL18, DUSP1, SUSD6, EAF2, MYO1F, LST1, LPAR1, TLR2, A2M, APOL6, MMP13, TWIST1, PRF1, LAX1, THBD, LY96, SLC46A3, CLEC7A, COL10A1, PROCR, PDPN, IL7R, FASLG, CCN2, ITGB1, CCL11, PLS3, FMNL1, GBP1, CD93, PLCG2, GIMAP6, CCDC102B, ADH1B, EOGT, CLEC5A, CD8A, SLC12A8, CTSH, CALD1, TAGLN, PTGER4, ATP2A3, RPS27L, SKAP2, PLAUR, ARHGEF6, LGMN, C1orf54, ITGBL1, HMOX1, MMP11, CSTA, TRPV2, LOXL2, NUAK1, PIP4K2A, CRTAM, TFPI, ALOX5AP, DOCK2, IGSF6, SLAMF7, VCAM1, LY86, ENTPD1, TRAF1, ARHGDIB, MPP1, CILP, TRAF3IP3, CALB2, CLIC2, TNFAIP6, PTAFR, FAP, GNLY, TREM2, RNASE2, GUCY1A1, KLRD1, MRC2, COMP, SLC2A3, GPR65, ADORA3, CCL4, CYTH4, SNX10, STK17B, LHFPL6, NAGK, CDKN1A, EVI2A, PTPRE, IL2RB, APOC1, AOC3, FILIP1L, FAM114A1, PLXND1, PDLIM2, IL18, SEC23A, SBNO2, RCAN1, HAS2, CCR2, TRIM22, BCL2A1, ATP6V1B2, LAPTM5, GEM, SPHK1, CCSER2, OSTM1, FCGR2A, PRDM1, CAVIN1, NRP2, NINJ2, C1S, CD2, PLA2G4C, AKIP1, SIRPA, OSTF1, PLVAP, CD3G, MGAT4A, TPST2, LPAR6, VSIG4, BASP1, HLX, ID3, COL16A1, TM6SF1, CYP1B1, PDGFRB, PLEKHO2, BHLHE40, CYLD, PMP22, FLI1, FAS, SLC11A1, HK3, MS4A6A, TRANK1, LAT2, OMD, LSP1, SPI1, HEPH, NECAP2, HLA-E, NNMT, IL10RA, CCL19, FGL2, CCL21, CLEC1A, SELL, GPR18, SLCO2B1, TDO2, CD52, CTSK, TMEM140, ASPN, TPM2, GZMA, SMCO4, ELK3, STAT4, LYZ, MEF2C, ECM1, AIM2, GZMB, PDE4B, MBNL1, ITGB2, FCGR2B, IL21R, IFNGR1, TGFB1I1, SMPD1, KLRB1, SH2D1A, APOL2, CD53, STX12, PLK2, PAPSS2, SRPX, MFSD1, IL7, COPZ2, SLAMF8, MZB1, AXL, MAN2A1, TAOK3, MYLK, LILRA2, C3, RCN3, EMCN, HHEX, SH3BGRL3, C1QB, RGS1, EVI2B, CNN3, CYBB, ZEB2, CH25H, ARHGAP15, DPYSL3, GZMH, ANGPTL2, CD96, CAVIN3, VDR, MTMR6, CTSO, P2RY14, CYRIA, CCL5, CDH11, SIGLEC1, MGP, COL5A3, AQP1, ITGA1, RAP2B, ZAP70, TNFAIP3, CSF1R, COL5A2, COL11A1, HEXB, ADAM8, DCN, MARCKS, CLIC4, MYH9, FLVCR2, TOM1, PSAP, DPYD, ITK, RASGRP3, KIAA0930, TGFBR2, ANXA5, RAB31, GFPT2, IL18RAP, DNAJC1, HLA-A, COLEC12, RARRES2, XYLT1, CD58, ITGAV, ADCY7, PTPRCAP, GPR171, ANXA2, HLA-F, VAMP5, ZCCHC24, LCP1, SELP, P4HA2, CPA3, SLA, SRGN, IGFBP4, LOXL1, ADGRF5, CCN1, FMO2, ATP10A, RSU1, NTAN1, PYCARD, TIMP3, MYO5A, LILRB4, AOAH, IKZF1, TNFSF12, LRRC15, NALF1, HLA-C, RNASE6, LDLRAD4, GBP2, MICAL2, TMEM176A, CALCOCO2, MARCO, CST7, HLA-DPB1, MMP9, B2M, GPR183, TREM1, COL8A2, CD83, IRF8, CXCL13, DOK2, INHBA, RAP1A, LILRB1, EFEMP1, NEDD4, MYO1E, CD248, CFH, RUNX1, LCK, PPIC, NR3C1, ADAM19, TLR1, DOCK4, OLFML1, SH2B3, MOXD1, CCL8, CHN1, ADAMDEC1, THBS1, SIRPG, SERPINF1, MAP7D1, CXCR6

Column: supp_g3.116.033514_TableS5.xlsx-Sup_Table_S5-Unnamed_4
Caption: Supplemental Material
Genes (675): RASSF2, LAIR1, EMCN, CDR2, FAS, RNASE6, RCAN1, EFEMP2, LMOD1, SERPINF1, MGP, TM6SF1, GYPC, ADH1B, SDC1, ITM2A, TMEM176A, AMPD3, HLA-C, FERMT2, VSIG4, FGF7, VIM, S100A10, SLC16A3, AKIP1, PRKD1, ZFHX4, COL5A1, COTL1, EVI2A, VDR, TPP1, TAGLN, GM2A, ELK3, THY1, PCOLCE, DIP2C, CLIC3, CFD, AEBP1, BACH1, PLAT, GALNT1, MILR1, CSF1R, HTRA1, CD93, CDH11, F13A1, VEGFC, ITGA5, IER3, MOXD1, MRC1, LILRB1, SPHK1, AIF1, MAPRE2, PDGFD, C1orf54, PLN, SERPING1, CXCL9, OGN, RHOH, CCDC102B, SUGCT, RIN3, LRRC15, FBN1, TENT5A, ARHGEF6, EMILIN1, RCN3, IGFBP7, PRKG1, ID2, TCF4, TRPV2, CORIN, IRF8, NAAA, ADAP2, TMEM45A, GATA3, PLXND1, C1QB, HLA-DRA, IGFBP6, OSTF1, TWIST1, CCL21, OSTM1, GADD45B, IL10RA, PTGER4, TPM1, IL7R, MMP9, ETV1, TGFB1I1, AGTR1, SGK1, MEF2C, CDKN1A, GPR183, COPZ2, ADGRE2, ACKR4, RIN2, APOE, HBEGF, FLI1, LRP1, THBS1, SCUBE2, CD37, TGFBI, RASGRP3, CDH5, AOAH, CALU, GPR65, MYO1B, HAS2, GIMAP5, FMO2, ECM1, FCGR2B, BTK, MINDY2, CCRL2, ADGRL4, RARRES1, TMEM204, MARCKS, LHFPL6, GUCY1A1, GSDME, LGALS1, PLIN1, VCAM1, LTBP2, LMCD1, SPARC, APLNR, GLI3, NCF4, MYH9, CTSO, SNX10, ENPP1, ADRA2A, OLFML2B, NKX3-2, NR3C1, PALLD, SLA, AQP1, PSAP, SLC20A1, PXDN, ARHGDIB, MAFB, XYLT1, FSCN1, IL4R, BIN2, PIEZO2, CD300A, CD163, C3AR1, LIMA1, ADAMTS5, DLC1, GZMK, RAP2B, CNN1, SFXN3, KIF26B, CAVIN1, LAPTM5, COL6A2, C1QTNF1, FXYD5, LPAR1, PTPRD, TENM3, RGS4, NT5E, LCP1, CCL4, MFAP2, CCR5, PIK3CD, P2RY14, ANGPT1, TNFSF12, PPIC, PCDH12, CILP, SPARCL1, FPR1, CH25H, TREM2, DSE, HEXB, SPI1, FKBP14, ADAMDEC1, GNA15, NTM, SRPX2, CD248, TFEC, BASP1, TRIM22, RAP1A, TMEM47, ACTG2, BDKRB2, NUAK1, PMP22, TGFBR2, TNC, LPAR6, CD2, RGS1, CAV1, PDLIM2, CPVL, GALNT10, GBP2, SORBS1, ISLR, RUNX1, GEM, EOGT, WIPF1, GLT8D2, PDZRN3, C3, RGS16, CORO1A, SVEP1, GREM1, LILRB2, GZMA, CST7, SLC2A3, RPS27L, GHR, PARVA, SMCO4, SLC7A7, APBB2, G0S2, ZMAT3, GJA1, SIRPA, CALD1, ZFP36, ALOX5AP, HLA-DPA1, CD84, TBC1D8B, LOXL1, ITGBL1, ABCA1, DOCK2, SAMD4A, MN1, MFAP5, MICAL2, RAI14, SLCO2B1, MAN2A1, C1QA, GLIPR1, TPM2, OMD, PDE4B, CAPZB, ANXA5, IFFO1, ITGB1, HLX, PPEF1, PDLIM5, ADIPOQ, P3H3, PCSK5, WAS, SLAMF8, ATP10A, CMKLR1, COL8A2, FILIP1L, IGSF6, MAF, FGL2, EPB41L3, COL3A1, ELN, JAM2, GAS1, BHLHE40, DAAM2, CHN1, VMP1, DRAM1, CNN2, NAGA, SMPD1, SERPINH1, COX7A1, CALCRL, PTGIS, NID1, CDK14, NOX4, ISL1, CNN3, MS4A4A, GLRX, MMP11, SEC24D, CPQ, EVI2B, RGS5, OLFML1, GIMAP4, CTSA, SERPINE1, DNAJB4, C1S, LCP2, JCHAIN, LST1, DUSP1, MSN, ATP6V1B2, PHLDA1, PLIN3, TIMP3, PLA2G4C, C11orf24, DIPK1A, NRP1, OLR1, CTSK, GPR137B, CYTIP, DCN, SLC31A2, JAM3, NCOR2, HSPB8, NCF2, PLAU, HIF1A, DOCK4, SASH3, AOC3, PAPSS2, FCGR2A, TREM1, CD69, ANGPTL2, ADAM19, CPE, DCHS1, STK17B, NKG7, C5AR1, PLS3, MAN1A1, FAP, ACTA2, TXNDC15, RGCC, FGR, CTSB, GAL3ST4, LXN, EVC, SEC31A, VAMP5, P3H1, GRP, PLAUR, SH3BGRL3, FYB1, THBD, VAT1, LRRC32, FOXF1, BEAN1, CD302, NCKAP1L, CYB5R4, COL5A3, MMP2, NNMT, INPP5F, ZEB1, SPON2, BMAL1, MAP4K4, EDNRA, PTPRC, FLT1, ARSB, KIAA0930, PCDH17, HTR2B, PLOD2, MFAP4, KLF6, HNMT, APOC1, ITGB5, PLK2, ZEB2, EMP3, LAMB1, STAB1, PDGFRL, SEMA3C, NALF1, ACTN1, TYROBP, MICAL1, MSR1, GASK1B, BGN, HMOX1, S1PR1, RAB31, INPP5D, SPSB1, DUSP3, TMEM176B, GAS7, MNDA, C1R, PMEPA1, TSPAN4, TNFSF4, EMP1, NPL, EFEMP1, SEMA5A, DPYD, ITGAV, CCN2, COL4A1, TPST2, PDE10A, IKZF1, CALB2, RAC2, PRKACB, FBLN2, CAVIN3, ARHGAP15, AKAP13, ALOX5, AP1S2, TLR2, FABP4, IGFBP4, LYZ, ATP10D, DHRS7, COL11A1, COL4A2, CCL11, ASPN, DPYSL3, GGT5, GMFG, HOPX, RSU1, MARCO, PLXDC2, MYLK, CD180, PTPRE, COL16A1, MYO1F, TANC2, CSGALNACT2, PLA2G7, PRSS23, WIPI1, SPOCK1, MGAT1, RHOBTB3, CEMIP2, STOM, ABCA6, MMP14, C1QTNF3, ADCY7, KLF9, TNFAIP3, CPA3, SH2B3, LAT2, CTSL, CD14, CLEC7A, FPR3, PTGER3, SULF1, SH3GLB1, MMP13, LRRC17, FKBP15, SRPX, FOXN3, CYBB, PROCR, A2M, MYOF, PDGFRB, CD52, CLIC4, SKAP2, CCL2, PICALM, SLC12A8, CEMIP, RGS2, MYO5A, FN1, CSF2RA, SRGN, PLPP1, SCG2, MRC2, MFSD1, AXL, SLIT2, CNTN1, PLXNC1, ACTB, DYNLT3, SAMSN1, ADGRF5, LPL, FGF1, CHSY1, ITGA1, CYTH4, EVL, FKBP11, LGMN, KDR, COMP, CCSER2, SUSD6, RAMP3, PYCARD, NDN, HSD17B6, COL8A1, WDR1, LSP1, GFPT2, FAM114A1, NEDD4, EPYC, CD36, TIMP2, NAV3, IGFBP3, ANXA2, ID3, MPP1, BMP1, CORO1C, ENOX1, ENPEP, CLEC5A, MGAT4A, PLVAP, IL2RB, PLEK, LY96, PDPN, POGLUT2, TDO2, CD53, CHST15, POSTN, P4HA2, B2M, CCL5, IL2RA, LOXL2, TLR4, KCNJ8, IL2RG, ARL2BP, TGFB1, MAP7D1, SEC23A, KDELR3, MYL9, DDR2, CFH, PPP3CC, IL16, HOXA5, CD99, RAB32, HEPH, COLEC12, MS4A6A, TLR1, COL5A2, SMAD7, HCK, ENTPD1, CLEC4A, VASH1, TUBB2A, FSTL3, PRDM1, ASAH1, IL6, CD3D, KCNE4, CD48, INHBA, IGF1, PLEKHO2, EHD2, TNFRSF1B, SFRP4, ANOS1, LY86, ITGB2, RTN4, CCN1, CXCL14, SYDE1, ACKR3, ZCCHC24, TNFAIP6, RFTN1, CLIC2, VCAN, COL10A1, GIMAP6, PPP3CA, BCL2A1, FSTL1, LPXN, CLEC2B, TFPI, FEZ1, ANTXR1, CYP1B1, HLA-DPB1, SLC16A7, RARRES2, NID2, DKK2, SHC1, FOLR2

Column: supp_g3.116.033514_TableS5.xlsx-Sup_Table_S5-Unnamed_5
Caption: Supplemental Material
Genes (66): ATP5MC2, MEAF6, EFHC2, MSH6, COG2, DRC4, NR1I2, AIRIM, URB2, NTHL1, ACSM3, AHCY, TFAP4, KIF5C, PPP1R9A, TARS2, POLD2, MMACHC, ISYNA1, C1orf35, ACVR2B, ALLC, GLS2, CLCN2, PHF8, BRME1, ACTR3B, POLR1C, CA14, KLHDC8A, LETMD1, USP21, WDR3, DHODH, PTCH1, TRIT1, OXSM, RBBP8, TMEM231, NUP133, ZC2HC1C, PEX5, AGBL5, PACRG, CPSF4, ANKEF1, PAIP2B, ZNF239, CAPN9, CCDC181, RPRD2, PPOX, COA7, DUS4L, MUTYH, L2HGDH, CBX8, THNSL1, C10orf95, HOOK1, KLHL23, SNRPA, COL2A1, COQ8A, GLB1L2, EDN3

Column: supp_g3.116.033514_TableS5.xlsx-Sup_Table_S5-Unnamed_6
Caption: Supplemental Material
Genes (92): PTCH1, TSPAN6, ZNF423, ADNP, ZNF10, HNRNPH3, SPRED2, MKS1, TRO, DHX57, FAM168B, SPATA2, DACH1, COL2A1, DHX9, PTOV1, EFNA4, ZNF711, CACNA2D2, ZNF428, WLS, CHD4, COL9A3, TMEM97, SRSF3, BEX1, MAGED2, SALL1, GDF11, SALL2, RBM8A, WDCP, NREP, BTBD3, FAM234B, TCF7L1, ZBTB39, ZNF180, LANCL1, IGSF3, CBX1, PAFAH1B3, CCDC181, FZD2, MAP4K3, LRP4, AGBL5, PSMC3IP, SMARCD1, JARID2, PREPL, TMSB15A, ATXN7L3B, RND2, DIABLO, RBM12, ODC1, SEPHS1, UBE2E3, BEND5, KDM1A, KLHL23, NFYA, MACROH2A2, ASTN1, CYTL1, KHDRBS1, MAGI1, RHOBTB1, BCL7A, EFNA3, FAM169A, SINHCAF, MEST, MARCKSL1, RNFT2, MSH6, TUBB2B, USP39, CAD, ITM2C, CDK4, PRPSAP2, DHX40, ZNF84, POU2F1, ZNF638, DDX25, POLR3B, ZNF232, RAE1, NINL
